Source: Rummagene, which extracts columns of genes from supplementary tables. Genes are given as human symbols even where the study used another organism, and not in the table's order.

Genes (8): CXCL10, IL15, MBL2, IL2, LY96, CSF2, MPO, IL17A
Column: 12864_2024_Article_10150.nxml-Table_2-Gene_symbol

Genes (20): IL13, LYZ, IL2, CD40LG, MPO, TNF, IL17A, IL6, CASP1, LY96, CXCL8, TLR5, GATA3, IL4, CXCL10, STAT4, IFNB1, TBX21, IFNG, MX1
Column: 12864_2024_Article_10150.nxml-Table_3-Gene_symbol

Genes (80): IL1A, STAT4, CSF2, IRF7, APCS, IFNG, TLR5, IRF3, ICAM1, IL1B, STAT1, IRAK1, IL18, MBL2, IL10, TLR3, CXCL10, IL23A, MAPK1, FASLG, IL2, CASP1, CD80, CCL5, CD40LG, TLR1, TLR7, TYK2, IL1R1, IL6, FAS, TICAM1, MX1, TRAF6, CXCR3, CRP, STAT6, NFKBIA, CXCL8, CCR4, TLR9, TLR8, JAK2, CD40, IFNGR1, SLC11A1, IL15, MAPK3, TBX21, FOXP3, GATA3, RORC, IL4, CCR5, IL13, C3, NFKB1, TLR6, MYD88, CCR8, STAT3, CD86, CD14, MPO, CCL2, TLR2, IFNB1, CCR6, RIGI, TNF, CD8A, LY96, ITGAM, NOD2, IL17A, TLR4, CD4, IFNAR1, NLRP3, LYZ
Column: 12864_2024_10150_MOESM2_ESM.docx-0-Gene_symbol; 12864_2024_10150_MOESM3_ESM.docx-0-Gene_symbol

Paper: PMC10913640
